Gene lists read by software from the paper's tables and supplementary files (Rummagene). Names were converted to human gene symbols, whatever the organism studied; row order is not kept.

Genes (876): NXPH4 NDC80 CDCA7 MILR1 ZMYND19 CDC25C MANEAL WDR54 H4C2 TICRR CCDC59 HAUS8 FKBP4 CHAF1B PTPN22 UBA7 RSKR CENPQ CCDC167 KLF15 TTK TCL1A TRANK1 CNR2 FCGBP CCNA2 MCM8 CENPF LRRFIP1 EFNA3 POGLUT2 HK2 TRIP13 SLC19A1 TUBGCP3 RPL39L TOP6BL CCNB2 MCMBP CENPL ALYREF DDX39A FKBP11 HAX1 MET ZNF695 RNASEH2B U2AF1L4 RAD54B BANK1 TOP2A H2AC15 GINS2 RFWD3 MAP3K20 CENPW CD63 H3C1 KHK SIVA1 NEK2 LAT2 CDC25A CHAC1 RAD51 CENPK ABL2 COL24A1 BIVM NUGGC H2AC21 ESCO2 TMUB1 CKAP2L FAM111A DNASE2 SMPD4 PLK1 NET1 SCIMP MYADM METTL18 CENPN TOR1A REEP4 H3C15 CTH ZNF93 UBXN11 SPC25 CDC20 ADAT2 TCF19 RANGAP1 LYAR POLQ YWHAH PYHIN1 DPF1 AUNIP DOCK8 CDK1 BLM ARG2 CNOT9 MGAT3 MCM10 NTAN1 TK1 LIMK2 HSPA2 CREB5 HAUS6 NMU SOX5 H2AC16 SREK1IP1 PCLAF TIMM21 NRM PLK4 TFAP4 FNTB USP37 GPANK1 THRA BRIP1 SLC25A15 TBC1D31 XPOT LRR1 MRPL35 DSCC1 C1orf21 CENPM NSD2 STAG1 BTN3A2 RBMS1 RBL1 MED24 C4orf46 SACK1D GALNT18 NCR3LG1 CDC7 GPAT2 DNMT3B DEPTOR DCLRE1A NCF4 WNT5A MRTO4 CHEK2 ADCY3 MYB CCDC150 UBE2T EME1 ORC6 ATAD5 ISOC2 OIP5 TACC3 BIRC5 RIPK3 PHF2 TCTN2 NFIB USP1 CTNNAL1 PHGDH ZNF670 MAD2L1 DHRS11 HOXA2 XAF1 SGO2 CDK5RAP2 CEP70 PSAT1 ZBED11 CDIN1 TJP2 MGLL FAIM GALNT14 ORC1 FSD1 TCAF1 VPREB1 DUT ZCCHC8 MRE11 APOBEC3C TANC1 ALDH5A1 TASL CES3 BDH2 FEN1 LRRCC1 GPT2 STPG1 VAMP8 E2F1 HSPA14 RUNX1T1 ITGA4 ANK2 CPOX DERL3 ST3GAL6 PARP16 ABRACL XRCC2 UBL4A MFHAS1 RAD9A CCDC74A BTG3 KIF11 IRS1 ZNF730 ITGB3BP RAD1 CARMIL2 TIMM10 IFI27L1 EMP3 ITGAL FAM111B APOBEC3G EXO1 CNTLN RRM1 ANLN ESPL1 HDAC9 ZNF367 FN3KRP POLD3 H2BC14 MFNG ZNF665 PRIM1 AGO4 H2BC13 RIF1 CDCA5 H3C12 PASK IKZF2 DTX3L UNG GPR52 SELL GNAL NIF3L1 FANCC PCK2 ECH1 PPP4R1 RUSC1 NEMP1 ANP32B LGALS14 FERMT3 H2AC12 MYO19 RMI1 ZNF215 WEE1 IFRD2 TMEM109 UBE2E1 RIMS2 CHRNA5 DTYMK PARP3 HOXA5 GLIPR1 SLF1 MINDY1 MMS22L KIF18A FAM194C H1-5 PMFBP1 HJURP MCM7 ARHGAP9 ABHD14A GINS3 MAGOHB PIGA DFFB SLC1A5 EOGT RPA2 BTN3A3 CHRNA6 MUC12 APOL6 MKI67 ZNF704 DDR2 JUP C18orf54 DEPDC1 VEGFB LRRC34 RACGAP1 DTL PTBP2 ZNF684 CDK2AP1 TONSL RHNO1 H1-2 FADS1 RFC4 SMCO4 KBTBD7 UBE2C RAD51D H4C4 UTS2 CIT B4GALT2 CHI3L2 IL7R ZNF432 SIMC1 NFATC2IP NUP155 NEIL3 CKS1B OCIAD2 H1-3 ATAD2 HROB EDN1 RFC3 ORC3 SLC2A3 MND1 L3MBTL3 NAGPA MELK EXOSC9 STRIP2 PTPN7 ZGRF1 NLRP4 KNOP1 LONP1 CDC45 ANXA2 WARS1 H4C1 PAQR4 SLC1A4 COMT CEP55 ZWILCH CCDC34 DEPDC4 MAPK3 ITPRIPL1 XKR3 CD180 PPIL3 PARPBP TRMT2B CCDC171 KIF18B ACSM3 CLIC1 SLC25A43 CENPI SLC17A9 DNAJC9 NUSAP1 POC1A GPR174 SLC68A1 NCAPH PKMYT1 GGH CCNE2 RGCC CLN3 LIG1 NUP85 LIN9 CEP128 MYORG PUS10 TRIM55 LIN54 CDKN3 TRAF3IP3 POLR1G KCNAB2 MBOAT2 LCK PLEKHH2 FAM53B CFAP20DC SMAD1 JADE1 ACSL5 CWF19L1 LMNB1 RAD51B TROAP GCA NUP107 FAM156A AZGP1 TEC MCM4 SLC43A3 IMPA2 TCEANC2 PBK CDC6 PER3 METAP1D FCER2 HELB TTF2 AARS1 CASP8AP2 SKA2 H2AC4 HASPIN KIF20A KCTD15 SIGLEC10 TRIB2 CDCA8 BRCA2 IFIT5 FAM234B PSD3 FIGNL1 DNMT1 HMGB2 KIF14 SLC6A9 KNTC1 ADORA2B ZBTB2 UGDH LTBP1 MCM3 INCENP C5orf34 CDK2 HMMR DNAAF3 TMEM97 WDR76 MAP7D2 DUSP7 H3C7 MSH2 DNA2 KIF20B ANP32A MLLT11 GAPT RANBP1 CRELD2 NUP35 CYB5R5 KLHL14 CYSLTR1 UROD CCDC51 H2AC14 EXOSC8 H4C11 DHRS4L2 KIF4A GPATCH4 CCNB1 FBXO4 CCDC77 COLGALT1 SMPDL3B ZMYND8 APOBEC3B CEP120 CLSPN ARHGAP11B TCOF1 ZBTB38 DBF4B SPDL1 CENPH CLEC2D ANP32E PLIN2 MTFR2 TIMELESS ZNF519 UPP1 RAD18 MTBP NTAQ1 ASPM SMC2 CABLES2 AGO2 FAAP24 TYMS CDCA3 CENPV ELOVL6 H2BC17 CILK1 PPIL1 SPAG5 NUP205 RAG2 IRAK1 ARHGEF39 MTMR2 N4BP2 ZNF473 NCAPD3 ZWINT DDR1 HDGF HMGB1 PRR11 FANCB PKN1 NRG4 CEP57L1 TMTC4 NASP GPSM2 DLGAP5 TLR4 EHMT2 ZMIZ1 PEMT DDIAS CLEC2B ING2 FBXO5 IQGAP3 CEP152 PARP9 NSD1 VNN2 DNAJB11 RUMY4 SLCO4A1 PCNA FAM81A ENTREP3 ILDR2 CCDC15 TOE1 RBBP9 ZFP69 RECQL4 SKA1 ACAA2 DCK E2F8 PRIM2 DOK3 DONSON RRAGD FZD5 PARP2 OXCT1 SLC7A1 SPIN4 SKP2 SDF2L1 DEF6 CCND3 SNUPN ATF7IP ARHGAP11A TESC FANCD2 KCNA3 OTUD7A PCGF6 BNIP3 USP31 FANCE ACYP1 CD247 ZNF354A DIAPH3 TMEM229B CIP2A TLCD3A SLC11A2 SAMD13 NCAPG2 DHRS4 TRAIP KMO MTHFD1 UBASH3B PTAFR KIF23 FANCI MSANTD3 SLC7A7 PKIG CBS CHTF18 TMPO ALG5 KNL1 LHFPL2 PIGK ZNF724 HVCN1 GINS4 LMNB2 CD72 SYNJ2 DMC1 ITPR3 SHMT1 DSN1 E2F2 MCM2 HEMGN HELLS MAD2L2 PLP2 GTSE1 ARHGAP21 NNT RAD51AP1 FOXM1 AMDHD2 CENPA GTF3C6 NPM3 KIF2C FANCG TIPIN CCP110 SGO1 KIFC1 NDUFC1 ATN1 PICK1 NCAPH2 ARHGEF6 TAF5 RAD54L SASS6 DBF4 TLE5 CHAF1A CNTRL NABP2 NEDD1 RBBP8 FAM167A PCBP4 SANBR ASF1B RFC2 MORN2 GPD2 SLC37A4 H3C2 H3C13 YARS1 PRC1 NRROS PTPA MMACHC ZNF331 METTL4 TOPBP1 CADPS MYBL2 SMC1A DEK PVRIG RNASEH2A PDIA6 DDX11 PIERCE1 PALLD L3MBTL2 ULBP3 PSMG3 CHEK1 BCAT1 APEX2 RGS9 OR4C13 MYBL1 B4GALNT1 GEMIN4 DEPDC1B CEP41 TMEM268 AURKB MCM9 SLC7A11 ECT2 RRM2 SPC24 PYCR1 NUP50 ARL4D SLC15A3 CUTC LPP BRCA1 MSH6 NEDD4 H3C8 POLE STIL COMMD4 COA7 ATL3 TMEM237 RASGRP1 HAUS1 HAVCR2 NR2C2AP NUP62CL KIF15 CDT1 NFATC1 NDC1 SLC35B1 ZNF689 IPO8 PFKFB4 WDR62 LARS1 RCC1 RTTN NUCB2 SPARCL1 POLD1 TNFRSF17 TMEM106C H4C12 SNRNP25 PRDM10 BUB1B MIS18A E2F7 HECW2 CPAP POLH SLFN11 CDCA2 SENP1 H4C13 POLR1H SLC12A8 C12orf75 ARHGAP19 SHCBP1 DENND1B POP7 BARD1 GINS1 H3C4 CXADR NUF2 AURKA PFAS KIF22 HNRNPA0 MASTL ERI2 PTPN6 AIF1 CENPU ANKLE1 H2AC6 MFSD2A LGALSL LRTOMT TEX30 SKA3 PRIMPOL CARS1 KIF24 CACNB1 POLA2 EMC3 ANKRD28 ZHX2 MRPL15 UBR7 CEP162 SHLD1 CDCA4 HOXA6 VRK1 MPZL3 SCYL3 MTHFD1L MCM6 CENPE SLC38A5 GDPD3 NCAPG KYNU DCPS PHF19 WDHD1 ANG PAXIP1 CD84 GMNN CCL3L1 MCM5 CDKAL1 MDC1 H2AC18 CRACR2A CSNK1G1 ZNF552 PLCXD1 H2AC8 TBL1X SUV39H1 SCMH1 KNSTRN BUB1 DCLRE1B CCNF ALDH1B1 CCDC112 SORD CEP135 TPX2 CCL4L1 SLC20A1 POLE2 ERCC6L DGCR8 UHRF1 RNF214 BLTP3A ARID5B FAM161A ZNF165 RFC5 SMPD2 SSRP1 PDLIM1 CENPO PLD4 ERAP2 SLC16A7 PSMC3IP POLA1 SAMD9
Column: leu2016182x3.xls-downregulated-GeneSymbol
Caption: Click here for additional data file

Genes (306): SYT11 DNAJC28 AIM2 BPHL KANSL1L SCD BBS2 TRIM52 BACC1 LCA5L TTLL3 TESK2 ACTA2 RCN1 TXNIP CES4A TAGAP WDR47 NEU1 ARLN PCCB SMIM14 RFC1 H3C10 DUSP22 ZSWIM6 TAX1BP3 ADI1 GADD45B DRC10 LSS POLD4 STYXL1 SGSH TRADD USP53 SLAMF1 RASGEF1B LIPA PCIF1 SESN3 ZNF276 SLC35A5 NEK9 PTPN12 WDR26 RAB4B H2BC12 SDCBP UBE2H ARHGEF7 TAF12 METTL23 BCKDHB CPPED1 DELE1 ZNF280C CBLB TSC22D3 NFKBIA MKNK2 ATOSA H2BC18 EGR1 RASSF4 ICAM1 TRPT1 TCP11L2 BORCS7 GM2A IZUMO4 SAT1 DHRS2 PRKAG1 STX12 ACAD10 TANK TOM1L2 CNNM4 UROS SPIB EPS15 MMP19 C11orf71 CIRBP IL10RB ZFP36 KHNYN IGSF9B FAM149B1 BRK1 LYRM2 WBP1 ERMAP CLN5 CCDC90B MAN2C1 DOP1A XPA ANAPC16 ABCA7 S100A13 NDFIP2 ZNF33B MXD4 DEXI LY86 ERCC6L2 ABAT ACKR3 HDHD2 GSTZ1 ARSG ARRDC3 CD68 PNPLA4 H2BC21 ID2 CD83 ACAD11 RSRP1 KCTD21 TMEM175 SP140 CD69 THEMIS2 ERCC6 JUND STX17 GBA2 JUN RGS1 DUSP2 DCXR ANO6 SIDT2 AASDH CD80 SLC41A2 CASD1 ENPP1 TRAF1 PSTK CPT2 TLCD1 ZC3H6 ZMAT1 PNRC1 RND1 IFIT2 PCMTD1 HLA-DQB1 IRF4 HES1 PPM1L SLC25A27 TSACC BCL2A1 CYB5D2 ZDHHC14 OR5B21 HEMK2 SNX29 WDR44 CAT SIAE ETFRF1 LOXL2 KRABD5 HEXIM1 UBE2D4 TSPAN31 PBLD SLC30A4 SAMHD1 SURF1 RCBTB2 NDST2 BTG1 PDE3B CD86 CCNYL1 PGGT1B EPM2AIP1 IFT80 HGSNAT ZNF420 PIM2 ZKSCAN2 TSG101 OR5K4 COMMD3 SECISBP2L RALGAPA1 AP5S1 BBS10 MXD1 ZFAND6 NFKBIZ VAMP1 SENP8 LILRB1 H2BC11 MYLK4 NRP1 ARL6IP5 MORC3 ZNF506 CHMP7 KRCC1 TBCK HEXD UNC119 MVP IER3 SIRAL1 KIAA0319L FAM234A OR5H14 RABIF SLFN5 NFKBID TCAIM EPHB4 SEMA7A H4C14 IFI44L DUSP10 BTG2 CCNDBP1 OR2L8 CLYBL PEX39 ARHGAP17 ZNF429 WASHC4 FIG4 MT-ND6 SERTAD1 METTL25 RABGAP1 SNAP23 NUAK2 ANKH TTLL1 CA13 DNAJC24 CCR7 TM7SF2 MCL1 BKGD TNFRSF9 APLF TP53INP1 CCDC92 ANKRD42 NECAP2 DMAC2L DUSP5 ACYP2 MPEG1 RNF141 SERPINA9 NABP1 TTC14 TNFAIP3 ZNF791 STK17A TBC1D7 CPEB2 UBE2W MOSPD1 SATB1 H2BC5 OR2L2 TNF ERV3-1 TRIM5 LTA IRF9 CD40 CXCR5 SGTB DHRS12 DNAJB13 ELAC1 DAPP1 SLC45A4 NUDT7 ZBTB11 CLIC2 ZER1 TPCN1 YPEL5 TARS3 SCYL2 CLK1 C19orf73 TESPA1 ADPRM APPBP2 LTB EIF4B WDR11 MTFR1L FCRL3
Column: leu2016182x3.xls-upregulated-GeneSymbol
Caption: Click here for additional data file

Paper: PMC5310924
